Paper: PMC12510709
Gene lists read by software from the paper's tables and supplementary files (Rummagene). Names were converted to human gene symbols, whatever the organism studied; row order is not kept.

Column: jfda-33-03-252.nxml-Table_1-mRNA
Genes (5): IL4 IL18 IL17A IL10 IL6
